Paper: PMC2804287
Source: Rummagene, which extracts columns of genes from supplementary tables. Genes are given as human symbols even where the study used another organism, and not in the table's order.

Column: jbiol206-S2.xls-Sheet1-Unnamed_1
Caption: we find that the number of genes differentially expressed between monocyte subsets amounts to 75**2**  Additional file 2Genes differentially expressed by CD16+ and CD16- monocytes (from [6,7]) in common with a dataset of genes expressed during monocyte maturation (3 days and 7 days after stimulation with MCSF) and activation by the classical (M1) and alternative (M2) pathway [8]  Click here for file
Genes (85): UTRN SLAMF7 TNFSF8 MERTK WARS1 STAB1 AQP9 ALOX5AP SGK1 NCF4 SGPP1 HMOX1 SORL1 SLC18B1 PLP2 ITGAL ARAP2 CD99 ADGRE1 P2RX1 NAP1L1 S100A12 SLC2A14 IL1B GCH1 HEXB TPCN1 DSC2 NCF1 CD36 NRGN THBS1 SAXO6 IFITM1 APLP2 CSF1R ADGRE2 SLC2A6 CKS1B FPR1 F13A1 ITGAM CYP1B1 EVI2A GBP4 MTSS1 HOMER3 CRTAP GM2A PSTPIP1 FAM13A ALDH1A1 CCR2 RAB27A VCAN TREM1 CX3CR1 EVL PTGER4 SLC2A3 CD14 MS4A6A CDKN1C RNASE2 S100A9 HPSE CTSC SFMBT2 CKAP4 SLC38A2 KCTD12 S100A8 IFITM3 MGST1 BST1 PLA2G7 RNASE6 PHTF2 BLVRB IL1RN MS4A7 CPD ICAM2 TM6SF1 CD163

Column: jbiol206-S1.xls-Sheet1-Unnamed_1
Caption: Additional data are provided with this article. Additional data file **1**  Additional file 1The genes differentially expressed by CD16+ and CD16- monocytes that were detected in common by Zhao et al. [6] and Ancuta et al. [7]  Click here for file
Genes (144): SLC2A14 ICAM2 SGK1 PIK3CG S100A8 PAPSS2 PTP4A3 HIF1A CD163 HSPH1 UTRN LTB RNASE2 CDKN1C IL1RN TNFSF8 ALDH2 QPCT RAB27A CAPG GBP4 BLVRB MYOF SELL LILRB1 CRTAP ARAP2 DSC2 IL12RB1 CD93 IER3 CDC42EP4 CPD GPR160 TM6SF1 P2RX1 TNFRSF8 PGD SLC18B1 FPR1 ITGAL S100A12 IFITM3 SLC2A6 ETS1 RASGRP2 SIGLEC10 NCF4 SPRED1 F13A1 RNASE6 ALDH1A1 CD14 TBC1D8 CD79B CSF1R F5 MERTK NCF1 MGST1 AQP9 CYFIP2 NSMF ADGRE1 HPSE PADI4 SLC38A2 VNN2 INSIG1 PLAGL2 ADA NFATC1 DRAP1 GM2A GPX1 IFITM1 APLP2 HMOX1 SAXO6 TAGLN ID1 TCF7L2 CX3CR1 CCR2 SLC2A3 PHTF2 CHST7 SGPP1 CKS1B PTAFR RUNX3 HOMER3 THBS1 ADGRE2 MTSS1 TPCN1 SFMBT2 HEXB GRN IL13RA1 VCAN S100A9 FAM13A LST1 FBN2 NRGN RRAS GCH1 MGLL CD99 ACTN1 CSF3R PLP2 CTSL PTGER4 KCTD12 PLA2G7 SPN IFITM2 CD36 FAM110A TREM1 EVL ALOX5AP CTSC SH2D3C MBOAT7 STAB1 NAP1L1 BST1 NFE2 WARS1 IL1B SORL1 EZR MS4A6A ITGAM MS4A7 SLAMF7 PSTPIP1 CKAP4 CD1D EVI2A CYP1B1
